Paper: PMC7000333
Gene lists read by software from the paper's tables and supplementary files (Rummagene). Names were converted to human gene symbols, whatever the organism studied; row order is not kept.

Column: main.nxml--Gene_category
Caption: at 29 genes that could serve as a target for drug repurposing in ADPKD (**Table 2**)  The 29 drug prioritized targets grouped based on their gene category according to MsigDB (Supplementary Table 5B)Protein kinasesPRKCBPRKCZTranscription factorsSTAT3THRACytokines and growth factors/receptorsCCR2OtherPTGER3AKR1B10LGALS3BIRC2HSD17B2P2RX7PLD2CYP2J2MGLLFKBP4PTGESALOX5APP2RY6AKR1A1MAPTCYP51A1TRAP1AKR1C1AKR1C3AKR1C2
Genes (25): AKR1A1, AKR1B10, AKR1C1, AKR1C2, AKR1C3, ALOX5AP, BIRC2, CCR2, CYP2J2, CYP51A1, FKBP4, HSD17B2, LGALS3, MAPT, MGLL, P2RX7, P2RY6, PLD2, PRKCB, PRKCZ, PTGER3, PTGES, STAT3, THRA, TRAP1

Column: mmc7.xlsx-A_-All_results-Unnamed_1
Genes (63): ADRA1A, AKR1A1, AKR1B10, AKR1C1, AKR1C2, AKR1C3, ALOX5AP, AURKA, AVPR1A, AXL, BIRC2, CA12, CA13, CA4, CAMK1D, CCKAR, CCL2, CCR2, CDK1, CDK2, CDK4, CES2, CYP2D6, CYP2J2, CYP51A1, ESRRA, FKBP4, FLT1, HCK, HIPK2, HSD17B2, IKBKE, IRAK1, KDR, LGALS3, MAPT, MGLL, P2RX7, P2RY6, PDGFRB, PIK3CD, PLD2, PLK1, PLK4, PPARD, PRKCB, PRKCZ, PSMB8, PTGER3, PTGES, RXRB, S1PR3, SLC1A1, SLC22A6, SLC46A1, SMO, STAT3, STK17B, SYK, THRA, TLR7, TOP2A, TRAP1

Column: mmc7.xlsx-B_-_Prioritization_of_Targets-Unnamed_1
Genes (60): ADRA1A, AKR1A1, AKR1B10, ALOX5AP, AURKA, AVPR1A, AXL, BIRC2, CA12, CA13, CA4, CAMK1D, CCKAR, CCL2, CCR2, CDK1, CDK2, CDK4, CES2, CYP2D6, CYP2J2, CYP51A1, ESRRA, FKBP4, FLT1, HCK, HIPK2, HSD17B2, IKBKE, IRAK1, KDR, LGALS3, MAPT, MGLL, P2RX7, P2RY6, PDGFRB, PIK3CD, PLD2, PLK1, PLK4, PPARD, PRKCB, PRKCZ, PSMB8, PTGER3, PTGES, RXRB, S1PR3, SLC1A1, SLC22A6, SLC46A1, SMO, STAT3, STK17B, SYK, THRA, TLR7, TOP2A, TRAP1
